Gene lists read by software from the paper's tables and supplementary files (Rummagene). Names were converted to human gene symbols, whatever the organism studied; row order is not kept.

Genes (2254): ACOT9 KCTD15 ZNF446 MFN2 ZNF699 DNAAF10 UBFD1 TMBIM6 BKGD EDC3 UBC COMMD6 NUBP1 RAB23 ATP6V0E1 TTL SUN1 FBXL18 NHLRC3 AP5Z1 PRKRIP1 ZNF677 PHB2 RRM2 HUWE1 TXK SUSD1 PSPH TPK1 CERT1 GM2A GPRC5A PXK EPS15L1 MAP3K2 DNAJC9 STX17 SLC2A4 BTN2A2 SPTLC2 ZFAND5 ZC3H12C TRIM37 CXorf38 IL5RA GBP3 CDIPT NSUN4 LPAR2 TENT4B ZNF180 PRKAB1 BAG4 SSR2 STK40 WDR73 FAF1 NAPG NFAT5 ZNF562 YWHAQ MIGA1 MORF4L1 ABHD17C TTC9 PHAF1 ATL3 PABIR2 MTMR6 NNT NOTCH3 EIF4A2 SNX16 LAMC2 TCF3 OCRL LRRC58 UBR3 ACTR3B TIMM13 SLC35E4 SLC39A9 IFIH1 SUSD6 ZFYVE26 PKNOX1 CCDC174 TRPM3 SCAMP2 FAM117B KMT2D TXNIP TFAM AKAP6 TLNRD1 FLOT2 ACSL4 NIN ZC3H18 NUBPL USP46 CENPM TMEM127 NUP153 KIAA1191 OSCP1 HAUS8 ANKRD33B MTSS1 MLXIP MIS18A ADAM12 CBS HTT CDS2 PLSCR4 PDIK1L POFUT1 PPP1R12C IL36R ZNF257 FJX1 XTBD1 THRAP3 CSDE1 PCK1 CD274 TMEM67 GBF1 INPP5F IFNAR1 POM121C BORCS7 CAMSAP1 ZCCHC24 ANKRD52 SEC23A LIN28B TBC1D9 KMT5B ZNF347 ADRA2B ELAVL3 DRAXIN EIF5B WDPCP PPIP5K2 ULK1 IP6K1 DCUN1D1 PHC3 ASGR2 GIMAP4 IFI44 MIER2 SRF RNF216 HSPA4L SERF1B ZNF704 ACER2 PDCD1 SNAP47 DNAJC10 ZNF777 ZCCHC3 GGA3 SSRP1 PRIM1 FURIN ZFYVE16 WIPF2 KDR ATF7IP FCF1 LYPLA1 FEM1B SLC25A5 EFCAB14 NAGK ITGB2 FAF2 ILRUN TRUB2 EGLN3 CYP51A1 TUBB2A NDFIP1 DDX5 DNTTIP2 MIMS1 CHMP4B TNFRSF10B SLC7A5 MKRN1 ATG16L1 CKB TRAK1 FAXC VCL CENPQ LY6G5B RGS9BP CD34 MTHFD1 KIAA0232 BACE2 CHPF DYRK3 ABI2 CIT GNAT1 BACH1 TPRG1L SLK CXCR4 KDSR SPAG16 SNX11 PPP6R3 ZNF280C CSNK1A1 ARL13B ZNF260 KLF6 TGOLN2 KANK2 PIP4K2A CDH6 OSTM1 C3orf38 MRPL40 HOXD10 ORMDL3 PARD3 IQSEC1 RPS3 ITCH TLL1 ORAI2 KLF10 SHTN1 LZIC MOB4 SP2 TRIM41 TTC1 ELAVL1 SLC25A22 TPM3 GTF2H3 CCND2 DMPK CAPRIN1 GAPDH PRICKLE2 ARCN1 IL1RAP TBL1XR1 CHAF1A TLR2 UNC45A SOCS5 FMNL3 AKAP11 CAPZA2 GAK RBM33 FAM171A2 NPM1 HES2 LRPAP1 SLC16A9 TMEM200C AP2B1 TMEM64 TENT4A ADORA3 AGFG2 TMEM181 GPR137B GLP2R MTA2 REV1 KRT33B HMGB2 DMTF1 BEX1 RPS27L ECHS1 RPL24 GSK3B CBX5 YWHAG TMEM134 MPPE1 TBC1D20 CUL2 GTF2IRD2B MASTL SOWAHC UMPS PRRC2C ST6GAL2 IPO9 APRT AMDHD2 TMEM138 NUDT3 AMER1 HAAO SLC9A6 AMOTL1 UNK ATAD5 WSB1 PDIA6 ZNF292 PRPS1 AXIN2 NAA50 MCPH1 TNIP3 AIG1 SRPRB USP28 STXBP1 PGAM4 FOXRED2 GNB1 TNKS2 URB2 LUZP2 ROBO1 ZNF202 NEFH BICD2 DDX17 TAOK1 PLEKHA1 CLIC4 ZFAND4 CASKIN1 ZNF662 ADAR ARID1A FEM1A TMEM267 PHKA1 TMEM131L MMP9 FHDC1 UVSSA ENPP5 THEM4 SLC30A1 TUBB4B FANCF RHOBTB3 SLC7A11 MDH1 RAB42 FAM89A PPIA CEP55 RNF115 SETD1B HMGCL REEP3 PIK3C2A EN2 G6PC1 NIPAL2 PLEKHG5 RBBP7 PPP1R12B DNAJC13 LLPH LIN52 SUPT16H FAM199X FRS2 KCNB1 TMT1A IKZF2 RHOA SBSN CYP26B1 C6orf120 RAMAC SSB RBM41 C1orf50 TRIM8 MAVS CRIM1 FASLG PHF6 SMAD6 HYCC2 WWC1 USP3 UBXN2A GPR156 PCMT1 RUNX1T1 LARS1 PDGFB HMBOX1 MDM2 RASSF5 NOTCH2 FBXW2 PAFAH1B1 ICMT DCTN5 PTEN KDM6B SALL2 CAMK2N2 BGLAP RAB30 LITAF MSANTD4 ZNF415 GMEB1 ATG2A USP53 RAP2C GPM6B F2RL3 MIDN ZBTB16 ZBTB6 MDN1 SH3GLB1 SLC35E2B SESTD1 PDCD4 AGO3 RESF1 USP48 MAPRE3 PPIL2 TM9SF2 CKAP2 LPGAT1 ATG2B SH3D19 MACC1 NUP214 TWIST1 ANAPC13 UACA ADRM1 NGDN XKR7 REL LAMP2 ELOVL6 RPRD1B SMOC1 PABPC3 DDX23 DNAJC5 STX4 FCHO2 TGFBR2 UXS1 RSBN1L MRPS11 RBBP6 RUBCN WDR53 SRC RRP7A MTFR1L GEMIN8 TBCCD1 RBPJ ABL2 LRIF1 AP4S1 CHURC1 PEDS1-UBE2V1 SERBP1 RPP30 ZNF432 HNRNPH3 YOD1 SLC10A3 C14orf119 PANK1 ITGA2 ARHGAP31 MINDY1 FBXO22 RHO SEMA4B IFITM1 ZNF267 RAB5B RAB12 NUDT9 SPEN SACK1D CES2 TRIM22 POLR3F HS3ST1 ELP2 GTPBP4 MYO6 SLC52A3 IFIT3 BRWD1 TRAF6 PNPO DNAJB9 SLC9A1 CDIN1 PTPRD P4HB LRRC41 GATAD2B NUP35 USP13 UQCR11 GK5 TNFAIP1 TRIM14 ASXL1 TARDBP TRMT9B ERGIC2 ENTPD7 PLRG1 KANSL3 IFT74 CEP72 MXI1 ZNF91 RPL17 FAM91A1 MCL1 MPP2 DIAPH1 DENND6A ZDHHC16 ACVR2A DSTYK STXBP2 MECP2 NCOA3 KCNN1 METTL16 RASSF9 ARPC1B FMNL2 MLLT1 EFCAB11 YTHDF2 PHLPP2 RTP4 LTAP1 ZNF275 CD47 NUCKS1 NABP1 NR3C1 TMEM109 ZBTB7C RAD50 ZBTB18 FLCN MUC3A PRKCE LAMTOR1 EDEM3 PDGFRA AHNAK2 TNFSF11 TIPE1 CD2AP TANGO6 ZNF264 SRPK1 MTMR9 BTN3A3 KLHL28 L2HGDH PLIN3 PPM1B KCTD16 FAS MORC1 NPLOC4 C15orf40 ARGFX TNRC6B MYL6 ADD1 ASAP1 PGAM1 KLF7 SLC27A1 ZNF217 TLR7 KIF22 SSX2IP IFITM3 MON1B RBM20 PHLDB3 BRCA1 CDC73 NT5C2 RLIM LGSN KIAA0513 APOH LUZP1 MFAP2 U2SURP TIMM17A CWF19L1 GATAD1 BCL2L11 PPP1R3B NUP98 LIAS FBXO21 UBE2Q2 TSC1 PTGIS RBL1 YIPF4 RRAS2 ZNF805 TCF4 MANEAL NSD2 IL6 GNB5 GRHL1 ATP2A2 PACS2 TP53INP1 RNF149 RPL14 ACBD5 LRPPRC FLYWCH2 EZH2 TCEAL1 FBXL20 MTUS2 NPAT AURKAIP1 RGMB ZNFX1 MAN1C1 CAMTA1 ARID2 ITGBL1 GAB1 TGFB1 AKT3 CFH CANX TSKU RALGAPB VPS26A NUCB1 ZFYVE9 SZRD1 OXR1 ZNF454 YIPF6 PPM1A NETO2 OSBPL1A SRSF1 FAM241A GAS1 LRRC40 HSPA8 WDR37 QSOX2 PEDS1 ARSJ NCOR2 CACNA1A MIF GABPB1 KLHL20 ASCC1 CASP8 RO60 NAB1 LZTR1 TSG101 RABIF SPTLC1 RFXAP S100A12 LFNG RNMT NUMB KDM2B SAMTOR ZBTB33 RPL17-C18orf32 SHCBP1 RBBP9 SLC1A5 UTP6 GNE KANK1 FAAP24 GATA6 PTPRJ BTN3A1 FXYD5 SRSF2 CFL2 MARCHF6 TRAT1 ZNF681 FN3K CBX1 PNRC1 PLEKHG2 CYCS NOTCH1 C11orf24 SLCO3A1 EPM2AIP1 PRRX1 CYBB FEZ2 SLC28A1 ITGA6 TFAP2A GRB2 LHFPL2 TM4SF1 CERCAM ELK4 ZBTB7A GSG1 GOSR1 NFIX C1orf21 ACADSB NME6 VEGFA ACIN1 SESN1 RNASEH1 GABRB1 WNK3 EEA1 MARCHF4 CARM1 AVL9 TRAPPC14 NRIP3 KLHL40 TNFSF9 ENTPD6 CRTC3 INSIG1 DCTPP1 ACTBL2 YWHAZ C5orf15 H2BC11 SPON2 HNRNPL GPR27 MAP3K7 MPP1 PNISR RNPS1 KLHL27 RNF11 SPAG1 PRR14L ATF6B SLC25A42 THADA TRPC4 ANKFY1 SRCAP ACVR1B TESK2 SPPL3 LMOD3 WDR13 ALG10B TLCD3A RMND1 CDC37L1 CDK1 CYLD LRSAM1 MAPK8 TTLL5 CD200 SMAD5 UBE2V1 SNCG PON2 CD180 JPT2 SECISBP2L TLK1 GON4L TENT5C GPM6A HMGA1 SAMD9L KRABD4 GABPA EREG CRY2 BZW1 TLR4 RAE1 DNM1L GRPEL2 RAB10 VCPKMT RIPOR2 QARS1 STAT5B MTMR1 SREK1 MAPK1 RHOBTB2 TRAPPC10 SMAD3 FOXJ2 XPC FNBP1 LIMA1 TMEM196 ZFP28 SLC25A33 CCDC125 DNAJB13 STX6 IFIT5 SRSF10 ELOC FCMR SS18 ISG15 MYH10 MOSMO GDPD1 ZNF598 MEAF6 EIF2B2 TBPL1 HEBP2 SLC4A7 CALU TAF13 TMEM242 NUGGC PI4K2B SALL1 CAPN7 FYCO1 TWSG1 HOMER2 SHOC2 LASP1 PRICKLE3 LMX1B CLSPN SREK1IP1 HOXA10 BCL2 GIGYF1 VIPR1 ZNF689 BAZ2A SHISA2 ICAM1 CD28 FBXL7 MED11 FASN TMEM135 E2F5 GOLT1B NPNT HAPSTR1 LAYN DHFR PEX26 ASH1L SLC25A29 MSMO1 IFNG ANKRD50 KLC2 FANCM MTF2 PLPP3 BRD7 IVNS1ABP FOXK1 PTGES2 MBD4 MIXL1 IGDCC3 SF3B3 PRDX3 H2BC21 SMAD4 TRIM65 SLC29A1 CLCN6 LAMC1 FBXL5 VAV2 NAA30 TNRC6A PCNX2 ACAP2 IER2 GFRA1 CDC42SE2 F2 ZBTB39 EFTUD2 ZNRF2 ITPRIPL2 MATCAP2 ZYG11B SIDT2 DDX3X DPP9 MAP2K4 TERF2 TKT PLEKHA8 PANK3 SERINC1 REXO1 SCIMP ERO1B ETNK1 PLPBP IFNAR2 TNFAIP8 BRAT1 ZNF618 CORO1B DUSP2 PALLD RPRD2 MARCKS RNF157 NID1 MFSD6 ISY1 ACTB MKNK2 ARHGAP15 DGCR6L PLAG1 GMPR PTPDC1 KPNA2 CEP57 ZNF276 TMED10 CUL3 LRRC57 TKTL1 AKR7A2 SMG7 SANBR LMNB2 GRINA NACC2 CCDC83 CABLES2 SRP14 ZNF500 GABARAPL1 BAX ZNF770 ZNF785 DDX1 APOBEC3F PRDM2 OR52K1 POLR3A CHST15 MAPKAPK5 WDR17 KLRD1 DEGS1 TMEM38A HNRNPA1 DPH1 SOX2 CCNE2 VPS13A TRPC4AP EXT1 NADSYN1 CAPZB TAB2 CYB561A3 GCC1 MGAT5 PRSS21 CBX6 PRKN PLEKHB2 MFN1 FOXO1 RAB1B SPIN3 PXMP2 ZCCHC14 RRN3 ZNF800 PISD COPA FBXO31 MTF1 PHTF2 SUMF1 B4GALT1 TRIOBP HEYL TRAM2 TLCD5 CDC27 SMAD2 FER PARD6B IRAK1BP1 PPIG NFIC RNF34 IFTAP PFKP TMED3 OSBPL3 ZNF354B URB1 WBP11 ATCAY TMEM63B PEAK1 RTN3 MRPS30 ZNF691 PPP1R14B DDHD1 ZYG11A IL21R RTL6 PSKH1 ZBTB10 ZNF284 SENP1 TPM2 FOXQ1 CD80 BTG2 IFI27 H3C15 ERBB4 CSNK2A1 INSR PSMB5 ZNF174 CPNE1 PTP4A2 B2M SSX7 TRIP10 BTRC PA2G4 CDC25A TMEM167A WAC REEP5 RPL27A POLDIP3 ZNF223 C19orf47 CCDC88C PPP4C CACNA1E KIF5B MYPN KMT2B BCL7B GALNT1 ARHGEF18 GPRIN2 RABEP1 C2orf42 FEM1C YRDC MMP2 RCOR1 KIF5C ETFRF1 COPE GPATCH8 SPRED1 C18orf32 POLR3D DPP8 F3 DNAJA1 COX19 SLC26A2 EIF4G2 BTF3L4 ACKR5 SYPL1 ELF2 TXLNA AKAP8 MMADHC ETF1 LSM4 MAK16 CYBRD1 C17orf75 MAPK9 MRPS10 AKR1B10 POU2F1 SQSTM1 NOL4L GPR183 KRT10 MAP4K2 PAFAH1B2 OASL TCP1 CDC42 PCLAF TM7SF3 PIM1 SLPI F2RL1 TBR1 KCNK6 DUSP18 MAN2B2 RAB3IP TAX1BP1 AP1G1 E2F1 CARD10 TNNI1 ADH5 AIFM2 BHMT2 GRAMD2B ZNF507 G2E3 HNRNPK SMIM13 OIP5 SEPTIN2 MSH3 PSAT1 AFDN KCNMB1 EGFR RHOV VPS4A ITGB1 SPCS1 SACS CMPK1 PRRG1 PPP4R3B FZD9 ZNF460 AMMECR1L CBX8 RTN4 MRPL37 NAPEPLD IPPK UGP2 CCDC47 PTGS2 CPEB3 ZNF7 TMEM170A IPO7 ADK NRBP1 CYBA IRF9 KPNA1 SLAIN2 SAMD12 EXO5 LRRFIP2 EEF1A1 IFNLR1 ISOC1 ARHGAP32 TRIM32 HECA TSC22D2 CPS1 UNC13A ADCY9 TRAPPC1 PIK3C2B ENTPD4 KLHDC10 MSH6 OTUB1 FPR1 TMEM69 KIF21A ZNF620 UBE3C MYLK HNRNPDL TNFRSF21 CPM EFNB2 PTPRS USP16 IRF4 MYLIP GXYLT2 GRK7 JPT1 RIMS3 PTGFRN PRRT2 COP1 GNPTAB DAP3 PDE4D CLOCK SRPRA TRAF3IP2 ERO1A SP4 KIF6 SYNJ1 PKMYT1 MED17 PEA15 GUCA1B H2BC8 ARID4B ZNF738 POFUT3 LRRD1 GNL3L MTMR3 SLC25A44 PPP6C E2F3 QNG1 XIAP NAA25 ZNF652 ZNRF3 TPD52 KREMEN1 BTN3A2 DICER1 PURB VPS13C CBFA2T2 ARL6IP6 CASP2 KDM2A HIF1A SMG5 RAB40B TM9SF3 PMAIP1 ZRANB1 UQCRQ TAF6L CRISPLD2 PDSS1 RPLP0 EPSTI1 PRKAR1A TMEM214 PIK3AP1 RPL7 BCL2L2 EPHA4 FICD POLR1B ZNF449 RASEF KATNAL1 B3GNT2 CPOX UGCG DIS3L PTPN4 CBFA2T3 UBE3B FKBP1A WFDC6 LCLAT1 TOPORS TWF1 ZNF682 UBE2H RPL18A CNKSR3 C1orf226 QKI SBNO1 WIPI2 ZMAT3 SLC4A1 ARID5B PRKCB RNF138 PRMT2IP WSCD2 TMEM98 GRAP2 CCR9 JARID2 COX6B1 YES1 PATE2 CXCL12 CREG1 PEX13 AGO1 PTGER4 GSTCD ISCA2 BMP8B ZFHX4 CNOT7 LRP12 ATM RSAD2 MCTS1 LAIR1 FYN HOXC8 AGPAT5 RUNDC1 OPRK1 PDRG1 HOXD11 SOCS3 H2BC12 CMTM6 LRP2 POU2AF1 UTP15 UNC119B PURA PAPOLG PRPF4 ATXN7L3B ACTR3C ICA1L ZBTB34 WSB2 PGD WNK1 MCFD2 TADA2B HNRNPM RBL2 TMEM245 TRRAP RAET1E CHD9 EIF2S1 TMPRSS5 SETD2 POLM NFIB NRF1 DENND5B PCBP2 RANBP2 MAP2K3 RCAN3 TTPAL HIF1AN LDHD LURAP1L PGM3 AGO2 THAP6 YBX1 RSL1D1 ZNF708 TMOD3 PPWD1 SOS1 ZNF793 MCC CBX2 TCAF2 NTMT1 IFIT1 RS1 PRDM4 DYRK2 IRAK4 PRKCD NAV1 RPL18 ESD GAN GPR157 GPR180 CRCP GOLGA2 CD300LB FAM222B TBC1D17 BSG KPNA3 ZNF391 NARS1 FAHD1 IRAK1 REEP1 GTF2H2C BCL2L12 DCAF17 RBM12B IDS MAPK14 GLO1 RPS6KB1 NDNF RUNX3 PHYHIP TSPAN6 GANAB DNAJB4 VOPP1 BSCL2 LDLR CREBRF UBR5 N4BP1 GNAS MRPL10 TRIP12 DYNC1LI2 LIN7B PHF20 DUSP1 EDN1 RAN ANGPTL7 SORBS3 RB1 PLAGL2 ASB16 DNAJB6 KIAA1549 SPATA46 PIGO ABHD18 FBXO30 TNFSF14 STXBP3 TRAF1 DPYSL2 CEP97 DDI2 ESR2 GATAD2A CACUL1 CKAP5 TCF7L2 CDKN1A PHETA2 AAK1 ZNF426 ARHGAP35 GPRIN3 KLHL15 PLXNA1 HNF1A CAPRIN2 CROT SLC35B2 HCAR1 POLR2E FOXC1 CYB5A ANKRD12 SKIL CYTIP CHEK1 RTN2 SYNJ2BP RMND5A CAND1 RPA2 POLE4 GRAMD1A MYO1D BAMBI PVR AFP PAG1 CPEB2 ZNF587 PLAUR SYT4 COPS8 CCR4 NSL1 FRYL WDFY2 PHF19 TRIM35 CHSY1 ELAVL2 BPTF EMSY PGM2L1 TARBP2 PDHB PRKAA1 CAPN13 DSG2 MFSD2A STK11IP ZNF514 AKTIP NRIP1 CCNA2 MED18 PTGES3 MKLN1 UGT2B4 HMGA2 CD40LG SLC35F5 TGFBR3 CACNG8 SCAMP5 METTL8 CTSS BMPR2 JAK1 DHX37 NR2C2 TXNRD2 CHAC1 CEP89 DNAJC28 RCCD1 PATJ CNOT6L QSOX1 MTR RECK SGPL1 ERGIC1 RPS6KA3 VTI1A LBR SPIN4 MIOX TECPR2 SLC25A12 KCNA7 PPP1R1C SLC30A7 HNRNPAB ZNF706 OCIAD1 PPP1CC NUFIP2 BCL2A1 L1CAM PEBP4 ARHGAP1 POLR3G DYNLL2 ZNF281 SCCPDH SCD RAB11FIP1 RRAGD CRK CCL5 IRF7 PNPLA4 MAFK SELENOI TNFRSF10A FGFR4 VSIR CCS TMEM123 ZNF813 LEPROT GPR155 DCAF8 UBE4A RAB19 EIF4H ARAP2 AGMAT ART4 ZNF384 TASP1 SMURF2 HNRNPC MYC TFDP2 CDCA4 RBM8A VDAC2 BCLAF1 SPIB ANAPC7 GNPNAT1 ILDR1 NUP160 ATXN1 ZNF12 ABHD15 RNF150 GNG12 ENTPD5 SUCO IRAK2 DORIP1 HOXA3 ZNF665 RNF168 SESN3 NFKBID SIK1 SIRT4 ZNF747 EIF2AK2 H2BC5 MGST3 TLE4 TIMM8A SYT12 MYO5A TNPO3 LUC7L3 VHL MKX SPATS2L HIGD1A CCDC80 PAGR1 CPT1A CEP43 CDK6 SERPINA4 PEX12 STRADB DLGAP3 EMC7 MYLK3 KMT2C SERF2 SLC12A6 CCNE1 PRKAR2A PNPLA6 ARL1 RORA PSMA3 CLIP4 ZNRF1 AMER3 WEE1 VPS50 ELK3 PIP4K2C FANCC NEK8 PIWIL2 SLC39A14 HIP1 HMGB1 RAB22A MFSD8 NUP210 CASP7 TMEM100 SH3BP4 STX12 AFF4 SMAD9 PDZD11 CCDC152 IFI44L CLTC THRA HSPE1-MOB4 CEP104 SS18L1 TOB2 RNF38 HAND2 FHIP2A MYO1F ZFYVE21 EDC4 MKRN2 OGT CNOT6 HNRNPA2B1 CD44 CDADC1 CDK17 ORC4 SYT7 ZBTB25 PPP1R15B MCRIP2 BHLHE40 MPHOSPH9 TM4SF5 UTP4 CLEC2D GPAT4 FGF5 RPS6 ZNF622 UQCRFS1 RASSF2 CCND3 ZDHHC20 ACOX1 CCP110 RSRP1 DAB2 PPP2R5C ARL8A SSU72 PAX4 HOXA13 FOS DST FYRD1 CBX4 MCU DNAJC27 FUT2 NOS1 ANKRD13B NR2F6 AP3M1 HORMAD2 BARHL1 PIGR CDV3 NCAPD2 CTC1 REST GLCCI1 DSPP RUFY2 HNRNPUL1 ORMDL2 LAPTM4A KPNA6 RPS27A SLC25A46 PTP4A1 SNTB2 API5 EOMES MAPK3 LANCL1 ZC3H7B CSNK1E CCDC171 FAM229B NKIRAS1 STK38 AP5S1 PNRC2 DCTN6 SKIDA1 NR6A1 KAT7 CCNT2 EEIG1 CCSER2 PDPK1 F2R TEF HEG1 HCFC2 PPM1D ITPKB BRMS1L CLU SOCS7 UBN2 KLF3 HINFP MTA3 MIB1 MN1 NCBP2 PDE4C RPS6KA5 MX2 CAV1 EZH1 SON TMEM161B FADD TMC7 KIF3A RHOC RAB15 PLEKHO2 ALCAM LRIG2 SAMD8 IMPDH2 CABLES1 SMURF1 TMEM9B RFXANK RBM27 ZNF556 CCDC71L GID4 LMAN1 UHRF1 TMEM170B ARMC12 KDM4B TSPAN3 ATAT1 SMARCD1 PTBP1 ANKRD62 TRIM29 ATG9A SMAD7 PXMP4 KLHL36 GNPDA2 PITPNA ZNF101 FOCAD CCDC137 ACTR2 AP2M1 PHF10 PCGF3 DENR DECR1 ZNF367 SEC61A1 BBX ABTB2 PRRG4 M6PR SLCO5A1 PLS1 PTMA FOXK2 ZNF638 PPIC WRAP53 DCBLD2 GDF11 MINK1 MIDEAS STMN3 KLF1 ATP1B3 TMEM43 EIF4A1 RANGAP1 LIF TMPO RNF20 DMRT2 MAP3K3 DOCK11 SMDT1 ITPR1 SCAMP4 TSR1 ERAP1 MSL1 ZBTB5 TFB1M CISD1 MICAL2 ZMYM1 SUGP1 XKR9 CABP2 DCPH1 CCNT1 CTDSPL SGTB SYNPO2L RPS5 ANKRD13C KIF23 ATOSA FOXJ3 ZEB1 WASF2 SEC24A TRAPPC2 IFT38 NACC1 MYH9 ABHD2 TRAM1 ASB1 RPL36 DDX3Y SIX1 ZNF583 SORCS2 RRAD LSM3 ARHGAP12 SSH2 POLQ BLOC1S3 DHX30 STK17B MAPKAPK2 EMC1 BMP2 SIKE1 STT3B RNH1 TMEM101 VPS35 EIF1AX RAC1 FASTKD4 NMI BCAS4 WDR33 TPM4 UBE2V2 RACGAP1 SPOPL CHMP3 AMOT RGS13 USP15 NUP50 TMEM41A SUPT3H KCNJ8 GDE1 PPP3R1 LIMK1 SKI PPT1 DNAL1 KCND3 ZBTB37 NFKB1 ABCC6 G3BP1 PCMTD1 MAT2A SPP1 XIRP2 TRIB2 ATP5MC1 RARB ARIH1 ATP5MC3 ADAMTS2 THAP1 YWHAH FNBP1L MRI1 TET3 KAT2B TOMM20 ZNF35 SLC2A9 CLEC12B ZNF597 UGT8 ZNF385A CREBL2 E2F7 ANKMY1 TANC1 ZNF417 MAML3 PRELID1 LRRC59 RRP36 ANKIB1 APC SLC6A4 CTDSP2 ZNF585B COIL MYCBP2 RAD51 SLC2A3 SNRPB2 OLFML2A MTRFR STON2 CDK4 MESD LNPEP GPAM RAPGEF4 SERTAD2 ALDH9A1 ENTPD1 RELT HDGF RABGAP1L FRMD6 ZNF107 ETV7 CHMP7 NIBAN1 VPS26C PIP4P1 UBOX5 PPP1R3D MELK CRKL HBS1L N4BP2L2 PRXL2A ESM1 GTF2IRD2 HRH4 HNRNPA1L2 CA8 DHODH FBXO10 MTHFR ARHGDIA ZNF786 AGO4 A1CF ABCG8 RANBP10 GAPVD1 ZNF629 TMEM186 ATAD2 ZNF532 PIK3R1 WDR89 CADM2 AFF1 NFATC2IP EMC8 PRMT3 CCDC198 NDUFV3 SEC16A PKD2 CNNM2 PTPN14 ROCK1 ANKH DHCR24 C2orf69 LYSMD3 BMI1 WDR1 HOOK3 HMGB3 TP53 CXCL8 CREB1 PPTC7 GNS FHIP2B KIF3B UCHL5 GPC6 CASK QRFPR NEGR1 HYPK BRCA2 UBE2Q1 APLP2 STUM RFK PAK2 RPS14 RPS3A USP32 ONECUT3 RREB1 CLUH CAVIN1 OLAH CMTM4 SOX4 USP42 QRICH1 GINS4 CPSF7 PCSK9 MAP7 FBXO48 PPIL1 RNF19B CNOT4 RCAN2 RPL21 TAF8 MTMR4 TBC1D14 PSMD7 RUSF1 ZNF578 FGF2 HYOU1 ZNF93 SESN2 HAUS3 PRKACB RAPH1 FKBP14 TNK2 NFE2L2 RPL37A RAB11FIP2 EIF5A2 ODF2L CDK5R2 BRI3BP MTPAP ZBTB7B RAD23B ARHGEF7 C9orf40 GRK3 VPS53 PFKFB2 ZNF208 VPS33B PTAR1 HS3ST3B1 CCDC6 CHIC1 SGMS1 SYNRG MSC NCKAP1 ULK2 EAF1 SLC31A1 CCL1 POU3F1 ZBED1 RIF1 PPP1CB ADAT2 APP CCND1 PRNP GOLGA1 LIMD2 SLC22A23 CDKN3 BTAF1 ZNF207 OTUD4 RPF2 ATG14 TNS1 BSPRY SLC10A7 STAT1 SEMA7A STAT3 USP31 FZD6 HMMR MYADM ALDH3B1 ABCA1 STAC2 PRICKLE4 SFRP1 NIPA1 ZNF70 KPNA4 GABARAP SLC5A3 WASL RAB2B BNIP2 TMX3 LRP1B LSM11 GNAL HIC2 SLC35F6 ATP2B1 CCDC30 RAB1A VDAC1 HAS2 SFT2D1 HSP90AB1 SH3BP5 CNNM4 HEATR5A ATP13A3
Column: mmc3.xlsx-Sheet1-embl
Caption: S3 Table.xlsxDetails of the miRNA-gene associations network generated by miRNet 2.0

Paper: PMC8829580 (part 2 of 2)
